Paper: PMC11227176
Source: Rummagene, which extracts columns of genes from supplementary tables. Genes are given as human symbols even where the study used another organism, and not in the table's order.

Column: 13048_2024_1464_MOESM3_ESM.xlsx-cor_result-gene
Genes (2038): AACS, ABCA2, ABCB9, ABCC10, ABHD2, ABHD6, ABI2, ABL1, ABL2, ABLIM1, ABR, ACAA1, ACACB, ACAD10, ACAD8, ACIN1, ACLY, ACO2, ACOX3, ACTN1, ACTR8, ACVR1B, ACVR2B, ACVRL1, ACYP1, ACYP2, ADAMTS10, ADAMTS13, ADAMTSL4, ADARB1, ADCY3, ADCY5, ADCY6, ADCY7, ADD1, ADGRA2, ADNP, AFF1, AFF4, AGAP1, AGAP3, AGAP4, AGO1, AGTPBP1, AHCYL2, AHDC1, AHNAK, AHNAK2, AJUBA, AKNA, AKT2, ALDH18A1, ALG11, ALG12, ALMS1, ALS2CL, AMBRA1, AMER1, AMIGO1, AMMECR1L, AMOTL2, AMPD2, AMPD3, ANAPC1, ANAPC2, ANKFY1, ANKMY1, ANKRD11, ANKRD13A, ANKRD17, ANKRD42, ANKRD45, ANKRD50, ANKRD52, ANKS1A, ANKS6, ANKZF1, ANO10, AP1B1, AP1G1, AP2A1, AP2A2, AP2B1, AP3D1, AP5B1, AP5Z1, APAF1, APBB1, APC, APC2, APEH, APOC1, ARAP1, ARFGAP1, ARFGAP2, ARHGAP15, ARHGAP22, ARHGAP27, ARHGAP31, ARHGAP35, ARHGAP39, ARHGEF1, ARHGEF10L, ARHGEF11, ARHGEF15, ARHGEF17, ARHGEF18, ARHGEF19, ARHGEF40, ARHGEF7, ARID1B, ARIH2, ARL10, ARMC3, ARMC5, ARMC9, ARMH3, ARNT, ARNT2, ARVCF, ASAP3, ASB1, ASB3, ASH1L, ASPNAT, ASXL1, ASXL2, ATAD2B, ATF7IP, ATG2A, ATG7, ATG9A, ATM, ATOX1, ATP13A2, ATP2B4, ATP5F1E, ATP5IF1, ATP5MC1, ATP5MC2, ATP5ME, ATP5MF, ATP5MG, ATP5MGL, ATP5MJ, ATP5MK, ATP5PD, ATP6V0A1, ATP9A, ATRIP, ATRN, ATXN1L, ATXN2L, ATXN3L, ATXN7L2, ATXN7L3, ATXN7L3B, B3GALNT2, B3GNT9, BAHD1, BANF1, BAP1, BAZ2A, BCAR1, BCL7A, BCL9, BCL9L, BCOR, BCORL1, BCR, BECN1, BEND7, BET1L, BICD1, BICD2, BICRA, BIRC6, BLACAT1, BLOC1S1, BLTP1, BLTP2, BMP7, BMP8A, BMPR1A, BMPR1B, BMS1, BOLA3, BPTF, BRAT1, BRD1, BRD2, BRD3, BRF1, BRF2, BRI3, BRIX1, BRPF1, BTAF1, BTBD7, BTBD9, BTRC, C10orf95, C11orf98, C12orf57, C16orf46, C17orf113, C18orf21, C1orf162, C2CD3, C3orf18, C6orf118, CABIN1, CACFD1, CACNA2D2, CAD, CALM2, CAMK1, CAMK1G, CAMKK2, CAMSAP1, CAMTA1, CAMTA2, CAND2, CANT1, CAPN15, CAPN7, CARD16, CARM1, CASKIN2, CASTOR2, CATSPER1, CAVIN4, CBR3, CBX2, CBX6, CC2D1A, CC2D1B, CCAR1, CCDC102A, CCDC117, CCDC138, CCDC30, CCDC40, CCDC59, CCDC71, CCDC73, CCDC8, CCDC85C, CCDC88C, CCDC93, CCNJ, CCP110, CCRL2, CD276, CD3D, CD48, CD68, CD93, CD99, CD99L2, CDAN1, CDC42BPB, CDC42BPG, CDH5, CDHR5, CDK17, CDK20, CDK5RAP2, CDK9, CDKL5, CEBPZ, CELF1, CELSR1, CELSR2, CENPS, CEP131, CEP164, CEP170B, CEP250, CEP295NL, CEP350, CEP68, CEP83, CFAP263, CFAP43, CFAP46, CFAP54, CFAP57, CFAP68, CFAP69, CGN, CGNL1, CHCHD1, CHCHD2, CHCHD5, CHD1L, CHD2, CHD3, CHD4, CHD7, CHD8, CHD9, CHERP, CHFR, CHPF2, CHST10, CHTF8, CHURC1-FNTB, CIAO2A, CIC, CILP2, CIRSR, CISD2, CIZ1, CLASP1, CLASP2, CLCN6, CLCN7, CLDN20, CLEC16A, CLIP2, CLN8, CLSTN1, CLUH, CMIP, CMTM1, CMTM4, CNNM3, CNNM4, CNOT1, CNOT12, CNPY2, CNTNAP1, COA4, COA6, COG8, COL18A1, COL2A1, COLGALT1, COLGALT2, COMMD1, COMMD6, COPS9, COX17, COX5B, COX6B1, COX7A2, COX7A2L, COX7B, COX8A, COXFA4L3, CPLANE2, CPSF1, CPSF6, CRACD, CRAMP1, CRB2, CREB1, CREBBP, CRIPT, CRKL, CROCC, CRTAP, CRTC1, CRY2, CRYBG3, CSNK1D, CSNK1G2, CSNK2B, CSPG4, CTCF, CTDSP2, CTIF, CTNNB1, CTNND1, CTTNBP2NL, CUL3, CUL7, CUL9, CWC15, CXCL17, CYB561A3, CYB561D1, CYB5D1, CYCS, CYSTM1, CYTH1, CYTH3, DAB2IP, DACT2, DAG1, DAGLA, DALRD3, DAPK1, DARS1, DBI, DCAF1, DCAF11, DCAF5, DCDC1, DCHS1, DCLRE1A, DDB1, DDX19A, DDX23, DDX31, DDX3X, DDX50, DDX51, DDX54, DDX6, DEF8, DENND1A, DENND2B, DENND4B, DEPDC5, DGCR2, DGCR8, DGKD, DGKQ, DGKZ, DGUOK, DHX30, DHX33, DHX37, DHX38, DHX8, DHX9, DIP2A, DIP2B, DIS3L2, DLG4, DLG5, DLL4, DMAP1, DNAAF9, DNAH1, DNAH2, DNAH6, DNAH7, DNAJB13, DNAJB2, DNAJC14, DNAJC19, DNAJC5, DNM2, DNMBP, DNMT3A, DOCK1, DOCK6, DOK4, DOP1A, DOP1B, DOT1L, DPH1, DPY30, DRC11, DRC2, DRC3, DRC4, DRC7, DSCAML1, DSTYK, DTX2, DTX4, DUS2, DUSP7, DYNC1H1, DYNC1LI2, DYNC2H1, DYNLRB1, DYRK2, DZANK1, E2F3, EDC3, EDC4, EDDM3B, EDEM1, EDRF1, EEF1E1, EEIG1, EEPD1, EFCAB12, EFCAB6, EHBP1L1, EHD1, EHMT1, EIF1, EIF3A, EIF3C, EIF4ENIF1, EIF4G1, EIF4H, EIF5A, ELL, ELMO2, ELMOD3, ELOB, ELOC, EMC7, EML1, EMX2, ENG, ENGASE, ENO4, EP300, EP400, EPB41L1, EPHB4, EPN2, EPPK1, ERC1, ERCC6, ERCC6L2, ERGIC2, ERMAP, ERVFRD-1, ERVW-1, ESRP2, ETV3, EVC, EVI5L, EWSR1, EXD2, EXD3, EXOC6B, EXOC7, EXTL1, EYA3, EZH1, FAAP100, FAM120B, FAM13C, FAM161A, FAM161B, FAM168A, FAM168B, FAM186B, FAM193A, FAM20B, FAM217A, FAM53B, FAM53C, FAN1, FANCC, FANK1, FARP1, FASN, FAU, FBH1, FBRS, FBRSL1, FBXL18, FBXL19, FBXL2, FBXO11, FBXO31, FBXO41, FBXW11, FBXW2, FBXW5, FBXW8, FCGBP, FCSK, FEM1A, FEZF2, FGD1, FGD3, FHDC1, FHIP1A, FHIP1B, FHIP2B, FHOD1, FITM2, FKBP15, FKBP2, FLCN, FLII, FLNA, FLNB, FLNC, FOXJ3, FOXK1, FOXO3B, FOXO4, FOXP4, FRA10AC1, FRAT1, FRMPD1, FSCN2, FSD1L, FTL, FTO, FUBP1, FUNDC1, FUS, FYCO1, FZD10, FZR1, GAA, GAK, GALNT2, GAPVD1, GARNL3, GARRE1, GATAD2A, GATAD2B, GBF1, GCA, GCC1, GCN1, GCNT7, GFOD2, GGA2, GGA3, GIGYF1, GIGYF2, GIT1, GIT2, GJA8, GK3, GLB1, GLG1, GLIS2, GLRX, GLRX2, GLT8D1, GMEB2, GMFG, GMIP, GNA11, GNA12, GNG5, GNS, GOLGA1, GOLGA2, GOLGA3, GON4L, GORASP1, GPAT4, GPATCH8, GPR107, GPR153, GPR173, GPSM1, GPX4, GRAMD1A, GRAMD4, GRK5, GRWD1, GSE1, GSN, GTF2A2, GTF2I, GTF2IRD1, GTF3C1, GTF3C4, GTPBP1, GVQW3, GZMH, H4C3, H6PD, HBP1, HCFC1, HCFC2, HCST, HDAC11, HDAC4, HDAC5, HDAC6, HDAC7, HDGFL2, HDLBP, HEATR1, HEATR5B, HECTD1, HECTD4, HELZ, HEMK1, HERC1, HERC2, HGS, HIF1AN, HIGD2A, HIKESHI, HIP1R, HIPK1, HIPK2, HIPK4, HIVEP1, HIVEP2, HLCS, HMG20A, HNMT, HNRNPA1L3, HNRNPH3, HNRNPK, HNRNPM, HNRNPU, HOOK2, HPS4, HPS6, HSPE1, HSPG2, HTT, HUWE1, HYAL2, HYDIN, IARS1, IBA57, IER3IP1, IFI6, IFRD2, IFT122, IFT140, IFT54, IFT88, IGF2R, IGHMBP2, IGSF9, IKBKG, IL17RC, IL17RD, IL17RE, ILF3, ILK, INAVA, INO80, INO80B, INO80D, INPP5E, INPP5F, INPPL1, INTS1, INTS3, INTS6L, INTU, IP6K1, IPO13, IPPK, IQCE, IQCH, IQCK, IQSEC1, IQSEC2, IRAK1, IRF2BPL, IRGQ, IST1, ITGB5, ITIH3, ITPR1, ITPR3, ITSN1, JARID2, JMJD7, JMJD7-PLA2G4B, JOSD2, JRK, KANK2, KANK3, KANSL1, KANSL3, KAT5, KAT6A, KAT6B, KATNB1, KATNIP, KBTBD4, KCNAB2, KCTD10, KCTD11, KCTD2, KCTD7, KDM2A, KDM2B, KDM3A, KDM3B, KDM4A, KDM4B, KDM5B, KDM5C, KDM6B, KDM8, KHNYN, KIAA0232, KIAA0753, KIAA0930, KIAA1217, KIAA1549, KIAA1614, KIDINS220, KIF13B, KIF1B, KIF1C, KIF27, KIF2A, KIRREL1, KLF11, KLF13, KLHDC4, KLHDC8B, KLHL11, KLHL18, KLHL21, KLHL25, KLHL26, KLHL33, KMT2B, KMT2C, KMT2D, KRABD3, KRTCAP2, KSR1, LAMA5, LAMB2, LAMC1, LARS2, LCOR, LDB1, LDLRAD2, LETM1, LGALS1, LGALS9C, LHX1, LIG3, LIMD1, LIMK1, LLGL1, LMTK2, LOC107983987, LONP1, LPIN3, LRBA, LRCH1, LRCH4, LRFN3, LRGUK, LRIG1, LRIG2, LRP1, LRP10, LRP4, LRP5, LRP6, LRRC27, LRRC43, LRRC8A, LRRC8E, LRRK1, LRSAM1, LRWD1, LSM3, LSM5, LSM7, LSS, LST1, LTB4R2, LTBP3, LUZP1, LY86, LY96, LZTR1, LZTS2, MACF1, MACROH2A2, MADD, MAFK, MAGOH, MAGOHB, MAK, MAML1, MAML3, MAN1B1, MAN2B1, MAN2B2, MAP1A, MAP1S, MAP3K3, MAP4, MAP7D1, MAP9, MAPK7, MAPK8, MAPK8IP3, MAPKAPK2, MAPKBP1, MARCHF8, MARK2, MARVELD1, MAST2, MAST3, MAU2, MAZ, MBD2, MBD3, MCM3AP, MCTS1, MDM4, MEA1, MEAK7, MECP2, MED11, MED12, MED13, MED13L, MED16, MED22, MED31, MEF2D, MEGF6, MEGF8, MEIS1, METTL16, METTL26, METTL5, MEX3A, MFN2, MGA, MGAT1, MGAT2, MGAT5, MGRN1, MICAL1, MICAL3, MICALL1, MICOS10, MIDEAS, MIF, MIGA2, MINDY1, MINK1, MIX23, MKRN2, MLH1, MLH3, MLLT1, MLLT11, MLXIP, MLYCD, MMP14, MMS19, MNS1, MNT, MON1A, MORN2, MORN4, MPC1, MPRIP, MRC2, MROH1, MRPL1, MRPL16, MRPL18, MRPL2, MRPL20, MRPL21, MRPL22, MRPL24, MRPL36, MRPL41, MRPL47, MRPL51, MRPL57, MRPL58, MRPS12, MRPS21, MRPS24, MRPS9, MRTFA, MSI1, MSRB1, MT-ATP8, MT-CO2, MT-ND3, MTCL2, MTFP1, MTHFR, MTLN, MTMR1, MTOR, MTSS2, MUL1, MUSTN1, MVB12B, MXD4, MYBBP1A, MYCBP2, MYEF2, MYH10, MYL12B, MYO18A, MYO1D, MYO9B, MZT2A, MZT2B, N4BP1, NAA38, NACAD, NACC1, NACC2, NADK, NAIF1, NATD1, NBAS, NBEAL2, NBPF1, NBPF10, NBPF11, NBPF12, NBPF3, NBR1, NCAM1, NCBP3, NCKAP5L, NCKIPSD, NCOA3, NCOA5, NCOA6, NCOR2, NCS1, NDOR1, NDST1, NDST2, NDUFA1, NDUFA12, NDUFA2, NDUFA3, NDUFA7, NDUFA9, NDUFAF4, NDUFB1, NDUFB2, NDUFB3, NDUFB4, NDUFB6, NDUFC1, NDUFC2, NDUFS6, NDUFS8, NDUFV2, NEK11, NEK4, NEK9, NELFA, NELFB, NEO1, NES, NEURL4, NFAT5, NFATC3, NFATC4, NFIX, NFRKB, NHLRC2, NHSL3, NIBAN2, NICN1, NID2, NIFK, NISCH, NLGN3, NLRX1, NME1, NME2, NNAT, NOD1, NOL4L, NOLC1, NOP10, NOP9, NOS1AP, NOTCH1, NOTCH2, NOTCH3, NOTCH4, NPAS3, NPC2, NPHP4, NPIPB4, NPLOC4, NPR2, NR1D2, NR2C2, NRBP1, NRF1, NSD1, NSMAF, NSMF, NT5C2, NUCKS1, NUCLEOLIN, NUDCD3, NUMA1, NUMB, NUP133, NUP214, NUP98, NUTF2, NXF1, NYNRIN, OAZ1, OBSL1, ODAD2, OGA, OGDH, OGFOD2, OLA1, OPA3, OR12D2, OR4C3, OR51F1, OR52B6, OR5B3, OR8K1, ORAI2, OSBPL5, OST4, OSTF1, OTOL1, OTUD4, OTUD7B, OXNAD1, OXSR1, PA2G4, PACS2, PACSIN2, PALD1, PAN3, PAQR7, PARG, PASK, PAX2, PAX8, PBRM1, PBX1, PBX2, PC, PCBD1, PCBP1, PCBP2, PCDH12, PCDHGB3, PCDHGC3, PCF11, PCGF1, PCLAF, PCNT, PCNX1, PCNX2, PCNX3, PDCD11, PDCD5, PDE2A, PDK2, PDPR, PDZD11, PDZD8, PEAK1, PELP1, PET100, PEX39, PFDN2, PFDN4, PFDN6, PFKFB4, PFKL, PFKM, PFN1, PHC1, PHETA1, PHF2, PHF21A, PHF6, PHKA2, PHLDB1, PHLPP2, PHRF1, PI4K2A, PI4KA, PI4KB, PIAS3, PIGS, PIK3C2B, PIK3CD, PIK3R4, PIKFYVE, PIN4, PINK1, PIP5K1C, PITPNA, PITPNM1, PITPNM2, PITPNM3, PKD1, PKN1, PKP2, PLA2G15, PLAGL2, PLCB3, PLCD1, PLCG1, PLCG2, PLD3, PLEC, PLEKHA7, PLEKHG3, PLEKHG5, PLEKHH1, PLEKHH3, PLEKHM1, PLEKHM2, PLEKHM3, PLEKHO2, PLGRKT, PLPPR2, PLXNA1, PLXNA3, PLXNB1, PLXNB2, PLXND1, PMAIP1, PNMA1, PNMA3, PNMA6E, PNPLA6, PNRC1, POGZ, POLDIP3, POLG, POLR1A, POLR2A, POLR2I, POLR2J, POLR2K, POLR2L, POLR3A, POLR3E, POLR3H, POM121, POM121C, POMGNT2, POMK, POMP, POMT1, POMT2, POU2F1, PPIL3, PPL, PPM1F, PPP1R12C, PPP1R13B, PPP1R26, PPP6R1, PPP6R2, PPRC1, PRAG1, PRDM10, PRDM11, PRDM15, PRDM2, PRDM4, PREX1, PRKCD, PRKCE, PRKDC, PRMT2IP, PRMT5, PRPF40B, PRPF8, PRR12, PRR14L, PRR29, PRRC2A, PRRC2B, PRSS54, PRX, PSAP, PSEN2, PSKH1, PSMA2, PSMB3, PSMG2, PSPC1, PTCH1, PTK7, PTMA, PTPN1, PTPN21, PTPN23, PTPN4, PTPRF, PTPRS, PTPRU, PTRHD1, PTS, PTTG1, PUM2, PVRIG, PWWP3A, PXN, PYCARD, PYGB, PYURF, QRICH1, QSOX1, R3HCC1L, RAB11FIP1, RAB11FIP2, RAB11FIP3, RAB11FIP5, RAB35, RAB42, RAB43, RAB5A, RABL6, RAD54L2, RAF1, RAI1, RALGDS, RALGPS1, RANBP10, RANBP2, RAPGEF1, RAPGEF2, RAPH1, RASA1, RASA3, RASAL1, RASSF1, RAVER1, RBBP5, RBFOX2, RBIS, RBM10, RBM12, RBM12B, RBM14, RBM15, RBM15B, RBM19, RBM23, RBM24, RBM33, RBM5, RBM6, RBMS2, RBMX2, RBSN, RBX1, RCC1L, RDX, RELL1, RETREG3, RETSAT, REXO1, REXO4, RFT1, RFX1, RFX3, RGL4, RGP1, RGS12, RHOBTB1, RHOBTB2, RIC8B, RILPL1, RIMBP3B, RIN2, RIPK4, RIPOR1, RITA1, RMND5A, RNF10, RNF123, RNF169, RNF181, RNF216, RNF220, RNF31, RNF40, RNF43, RNF44, RNF7, ROBO4, ROMO1, RP1, RPA3, RPGRIP1L, RPL11, RPL19, RPL22, RPL23, RPL24, RPL26, RPL26L1, RPL27, RPL28, RPL31, RPL34, RPL36, RPL36A, RPL37, RPL37A, RPL38, RPL39, RPLP1, RPP21, RPRD2, RPS10, RPS11, RPS15, RPS15A, RPS17, RPS18, RPS19BP1, RPS20, RPS21, RPS25, RPS26, RPS27, RPS27A, RPS27L, RPS29, RPS6KA2, RPS6KA4, RPS7, RPTOR, RREB1, RRP12, RTEL1, RTL6, RTRAF, RUSC2, RUSF1, RWDD1, RXRA, SACK1G, SAFB, SAFB2, SALL2, SAMD15, SARM1, SARNP, SAXO6, SBF1, SBK1, SBNO1, SBNO2, SCAF1, SCAF4, SCAF8, SCAP, SCARB1, SCARF1, SCLY, SCN2B, SCRIB, SCRN1, SDC3, SDHAF3, SDHD, SDK2, SEC16A, SEC22C, SEC24C, SEC61A1, SEC61B, SECISBP2, SELENOI, SELENON, SEM1, SEMA3F, SEMA3G, SEMA4C, SEMA6B, SEMA6C, SEPTIN9, SERF2, SERTAD2, SETD1A, SETD1B, SETD2, SETD5, SETDB1, SETX, SF1, SF3A1, SF3B6, SFMBT1, SFPQ, SFSWAP, SGSH, SGSM2, SGSM3, SH2B1, SH2D1A, SH3BGRL3, SH3BP2, SH3BP5, SH3BP5L, SH3PXD2B, SHANK3, SHPRH, SIMC1, SIN3B, SINHCAF, SIPA1L3, SIRT1, SIRT4, SIX5, SKI, SLC12A4, SLC12A9, SLC13A3, SLC19A1, SLC22A23, SLC23A2, SLC25A20, SLC25A25, SLC25A42, SLC26A1, SLC26A11, SLC27A4, SLC35E2B, SLC35G3, SLC36A1, SLC38A12, SLC39A13, SLC41A3, SLC45A3, SLC45A4, SLC46A1, SLC4A2, SLC4A8, SLC5A3, SLC67A2, SLC7A1, SLC7A6OS, SLC8B1, SLC9A8, SLF2, SLFNL1, SLIRP, SLX4, SMARCA4, SMARCAL1, SMARCC1, SMARCC2, SMC3, SMCO3, SMCR8, SMG1, SMG5, SMG6, SMG7, SMG8, SMIM10L2B, SMIM26, SMPD1, SMURF1, SNAPC4, SNPH, SNRK, SNRNP200, SNRNP27, SNRPA1, SNRPD1, SNRPD2, SNRPE, SNRPG, SNX19, SNX21, SNX29, SNX33, SOS1, SP2, SPCS2, SPDYE2, SPECC1L, SPEF1, SPEN, SPG11, SPG7, SPHK2, SPIN1, SPNS1, SPRED2, SPRING1, SPRYD3, SPTAN1, SPTBN1, SPTBN2, SQOR, SRCAP, SREBF2, SRF, SRGAP3, SRP19, SRRM2, SRRT, SRSF1, SRSF2, SRXN1, SS18L2, SSBP1, SSH1, ST3GAL2, ST3GAL3, ST6GALNAC6, STAB1, STAG1, STARD13, STARD8, STARD9, STAT4, STAT5A, STAT5B, STIM1, STK10, STK11IP, STK35, STK36, STK40, STMP1, STOX2, STRADA, STRIP1, STT3B, SUB1, SUFU, SUGP2, SUMO1, SUN2, SUPT16H, SUPT6H, SURF6, SUSD6, SYDE1, SYF2, SYMPK, SYNC, SYNE1, SYNPO, SYPL2, SYT11, SZT2, TAB1, TACC2, TAF1, TAF10, TAF15, TAF1C, TAF5, TAF6, TANC2, TANGO6, TAOK2, TAS2R3, TAS2R40, TASOR, TATDN2, TBC1D1, TBC1D12, TBC1D13, TBC1D14, TBC1D16, TBC1D2, TBC1D20, TBC1D22A, TBC1D2B, TBC1D5, TBC1D9B, TBCA, TBCD, TCF20, TCF25, TCP11L1, TCP11L2, TCTN2, TCTN3, TEAD1, TECPR1, TECPR2, TEF, TEKT2, TEKTIP1, TELO2, TENM4, TEP1, TERF2, TET1, TET2, TET3, TEX10, TEX101, TEX2, TEX9, TFIP11, TGFBR2, TGFBRAP1, TGIF2, THOC7, THRAP3, TIGD4, TIMM23, TIMM23B, TIMM8B, TIMM9, TIMMDC1, TK2, TLN1, TLR9, TMC6, TMCC1, TMCC2, TMED1, TMED8, TMEFF1, TMEM115, TMEM120B, TMEM126A, TMEM126B, TMEM127, TMEM131, TMEM178A, TMEM184B, TMEM221, TMEM250, TMEM258, TMEM259, TMEM43, TMEM50A, TMEM63A, TMEM79, TMEM94, TMPPE, TMSB10, TNK2, TNKS2, TNPO2, TNRC18, TNS1, TNS2, TNS3, TNXB, TOB2, TOLLIP, TOM1L2, TOMM20L, TOMM40L, TOMM5, TOP2B, TOP3B, TOPAZ1, TOR4A, TP53BP1, TP53BP2, TP53TG5, TPCN1, TPR, TPRKB, TRAF3, TRAFD1, TRAK1, TRAM2, TRANK1, TRAPPC10, TRAPPC11, TRIM11, TRIM25, TRIM64C, TRIP12, TRMT112, TRPC4AP, TRRAP, TSACC, TSC1, TSGA10, TSLIG1, TSNARE1, TSNAXIP1, TSPAN9, TSSK4, TSTD2, TTC28, TTC3, TTC7A, TTLL11, TTLL12, TTLL4, TTLL5, TTN, TTPAL, TTYH3, TUB, TUBGCP6, TULP4, TWF2, TWNK, TXNDC17, TXNDC5, TYROBP, TZMP1, UBAP2L, UBE2B, UBE2H, UBE2O, UBE3B, UBE4B, UBFD1, UBN1, UBP1, UBQLN4, UBR4, UBTF, UBXN7, UCHL3, UGT2B28, ULK1, UNC119B, UNC45A, UNC5B, UPF1, UQCC3, UQCR10, UQCR11, UQCRQ, URB1, URB2, URGCP, USF3, USP17L2, USP19, USP20, USP22, USP24, USP30, USP32, USP34, USP37, USP47, USP54, USP6NL, UXT, VAMP5, VANGL2, VASH1, VAT1, VAV2, VCL, VGLL4, VHL, VKORC1, VPS13B, VPS13D, VPS18, VPS26B, VPS37B, VPS37C, VPS39, VPS53, VPS9D1, VSTM4, VWF, WAPL, WASF2, WBP1L, WDR31, WDR35, WDR37, WDR5, WDR59, WDR6, WDR81, WDR82, WDTC1, WFS1, WHRN, WIZ, WNK2, WNT9A, WWP2, XPC, XPNPEP1, XPO4, XRCC5, XYLT2, YEATS2, YEATS4, YLPM1, YPEL4, YY1AP1, ZBBX, ZBED4, ZBED6, ZBTB12, ZBTB17, ZBTB34, ZBTB39, ZBTB4, ZBTB40, ZBTB45, ZBTB47, ZBTB49, ZBTB7B, ZC3H11A, ZC3H11B, ZC3H12B, ZC3H15, ZC3H4, ZC3H7B, ZCCHC24, ZCRB1, ZCWPW2, ZDHHC3, ZDHHC5, ZDHHC7, ZDHHC8, ZER1, ZFAND4, ZFHX2, ZFHX3, ZFP62, ZFTA, ZFYVE1, ZFYVE26, ZFYVE27, ZFYVE28, ZFYVE9, ZGPAT, ZHX1-C8orf76, ZHX2, ZHX3, ZKSCAN8, ZMIZ1, ZMIZ2, ZMYM1, ZMYM2, ZMYM3, ZNF10, ZNF106, ZNF132, ZNF142, ZNF185, ZNF219, ZNF22, ZNF221, ZNF236, ZNF264, ZNF275, ZNF276, ZNF282, ZNF292, ZNF316, ZNF319, ZNF324, ZNF324B, ZNF335, ZNF33B, ZNF354C, ZNF366, ZNF398, ZNF407, ZNF408, ZNF417, ZNF423, ZNF425, ZNF445, ZNF460, ZNF462, ZNF471, ZNF48, ZNF485, ZNF487, ZNF490, ZNF496, ZNF497, ZNF512B, ZNF532, ZNF541, ZNF543, ZNF549, ZNF554, ZNF589, ZNF592, ZNF593, ZNF594, ZNF598, ZNF605, ZNF609, ZNF618, ZNF619, ZNF621, ZNF628, ZNF629, ZNF638, ZNF646, ZNF664, ZNF668, ZNF672, ZNF687, ZNF689, ZNF699, ZNF70, ZNF700, ZNF71, ZNF710, ZNF713, ZNF740, ZNF770, ZNF783, ZNF79, ZNF8, ZNF805, ZNF821, ZNF827, ZNF839, ZNF84, ZNF852, ZNF853, ZNF862, ZNRD2, ZNRF3, ZRANB1, ZSCAN12, ZSCAN18, ZSCAN20, ZSCAN23, ZSCAN25, ZSCAN29, ZSCAN32, ZSWIM3, ZSWIM6, ZSWIM8, ZXDA, ZXDC, ZZEF1
